Paper: PMC7391703
Source: Rummagene, which extracts columns of genes from supplementary tables. Genes are given as human symbols even where the study used another organism, and not in the table's order.

Column: 13059_2020_1979_MOESM1_ESM.xlsx-S1_RBP_annotation-Table_S1_RBP_annotation; 13059_2020_1979_MOESM1_ESM.xlsx-S1_RBP_annotation-Summary_of_the_functions_of_the_RBP_catalogue_from_ENCODE_used_in_RADAR; 13059_2020_1979_MOESM1_ESM.xlsx-S2_Rare_DAF_Enrichment-Table_S2_Rare_DAF_Enrichment; 13059_2020_1979_MOESM1_ESM.xlsx-S5_RBPs_RegPotential-Unnamed_0
Caption: We used the binding profiles of **1**  Additional file 1: Large Supplemental Tables from RADAR providing results and summaries regarding the data used, but are too large to be put in PDF format
Genes (112): AARS1 AGGF1 AKAP8L AUH BCCIP BUD13 CDC40 CPSF6 CSTF2 CSTF2T DDX24 DDX3X DDX42 DDX55 DDX59 DDX6 DGCR8 DHX30 DKC1 DROSHA EFTUD2 EIF3D EIF4G2 EWSR1 FAM120A FASTKD2 FASTKD4 FKBP4 FMR1 FTO FUBP3 FXR1 FXR2 GEMIN5 GNL3 GPKOW GRSF1 GRWD1 GTF2F1 HLTF HNRNPA1 HNRNPC HNRNPK HNRNPM HNRNPU HNRNPUL1 IGF2BP1 IGF2BP2 IGF2BP3 ILF3 KHDRBS1 KHSRP LARP4 LARP7 LIN28B LSM11 METAP2 MTPAP NCBP2 NKRF NOL12 NONO NPM1 NSUN2 PCBP2 PPIG PPIL4 PRPF8 PTBP1 PUM2 PUS1 QKI RBFOX2 RBM15 RBM22 RBM27 RO60 RPS11 RPS5 SAFB2 SBDS SERBP1 SF3A3 SF3B1 SF3B4 SFPQ SLBP SLTM SMNDC1 SND1 SRSF1 SRSF7 SRSF9 SUB1 SUGP2 SUPV3L1 TAF15 TARDBP TIA1 TNRC6A TRA2A U2AF1 U2AF2 UCHL5 UPF1 XPO5 XRCC6 XRN2 YBX3 YWHAG ZNF622 ZRANB2

Column: 13059_2020_1979_MOESM1_ESM.xlsx-S3_RADAR_shRNA_RBP_summary-Unnamed_4; 13059_2020_1979_MOESM1_ESM.xlsx-S3_RADAR_shRNA_RBP_summary-Unnamed_14; 13059_2020_1979_MOESM1_ESM.xlsx-S4_DE_gene_after_KD-Table_S4_DE_gene_after_KD
Caption: We used the binding profiles of **1**  Additional file 1: Large Supplemental Tables from RADAR providing results and summaries regarding the data used, but are too large to be put in PDF format
Genes (254): AARS1 AATF ABCF1 ACO1 ADAR AGGF1 AGO1 AGO2 AGO3 AKAP1 AKAP8 AKAP8L APOBEC3C AQR ASCC1 ATP5F1C AUH BCCIP BCLAF1 BOP1 BUD13 CALR CCAR1 CCAR2 CCDC124 CEBPZ CELF1 CIRBP CKAP4 CNOT7 CNOT8 CPEB4 CPSF6 CPSF7 CSTF2 CSTF2T DAZAP1 DDX1 DDX19B DDX21 DDX24 DDX27 DDX28 DDX3X DDX47 DDX5 DDX51 DDX52 DDX55 DDX59 DDX6 DHX30 DKC1 DNAJC2 DNAJC21 DROSHA EEF2 EFTUD2 EIF2S1 EIF2S2 EIF3A EIF3D EIF3G EIF4A3 EIF4B EIF4G1 EIF4G2 ESF1 ETF1 EWSR1 EXOSC9 FAM120A FASTKD1 FASTKD2 FASTKD4 FIP1L1 FKBP4 FMR1 FTO FUBP3 FUS FXR1 FXR2 G3BP1 G3BP2 GEMIN5 GLRX3 GPKOW GRSF1 GRWD1 GTF2F1 HDGF HLTF HNRNPA0 HNRNPA1 HNRNPA2B1 HNRNPAB HNRNPC HNRNPD HNRNPF HNRNPK HNRNPL HNRNPLL HNRNPM HNRNPU HNRNPUL1 HSPD1 IGF2BP1 IGF2BP2 IGF2BP3 ILF2 ILF3 KHDRBS1 KHSRP KIF1C KRR1 LARP4 LARP7 LIN28B LSM11 MAGOH MAK16 MARK2 MATR3 MBNL1 METAP2 MSI2 MTPAP NAA15 NCBP2 NELFE NFX1 NIP7 NKRF NOL12 NONO NPM1 NSUN2 NUFIP2 NUP35 NUSAP1 PA2G4 PABPC1 PABPC4 PABPN1 PAPOLA PARN PCBP1 PCBP2 PES1 PHF6 PKM PNPT1 POLR2G PPIG PPIL4 PPP1R8 PRPF6 PRPF8 PSIP1 PTBP1 PUF60 PUM1 PUM2 PUS1 QKI RACK1 RAVER1 RBFOX2 RBM15 RBM17 RBM22 RBM25 RBM27 RBM3 RBM34 RBM39 RBM47 RCC2 RECQL RO60 RPL23A RPLP0 RPS10 RPS19 RPS2 RPS3 RPS3A RPS5 RRP9 RTF1 SAFB2 SART3 SBDS SERBP1 SF1 SF3A3 SF3B1 SF3B4 SFPQ SLBP SLTM SMN1 SMNDC1 SND1 SNRNP200 SNRNP70 SRFBP1 SRP68 SRPK2 SRSF1 SRSF3 SRSF4 SRSF5 SRSF7 SRSF9 SSB SSRP1 STAU1 STIP1 SUB1 SUCLG1 SUGP2 SUPT6H SUPV3L1 TAF15 TARDBP TFIP11 TIA1 TIAL1 TRA2A TRIM56 TRIP6 TUFM U2AF1 U2AF2 UBE2L3 UCHL5 UPF1 UPF2 UTP18 UTP3 WDR3 WDR43 WRN XPO5 XRCC5 XRCC6 XRN2 YBX3 YTHDC2 ZC3H8 ZNF622 ZRANB2
